Paper: PMC3867576
Source: Rummagene, which extracts columns of genes from supplementary tables. Genes are given as human symbols even where the study used another organism, and not in the table's order.

Column: v1.xml-Table_2-Unnamed_0
Genes (7): CXCL10, HGF, EGF, VEGFA, IL6, CXCL9, CSF3
